Paper: PMC10258350
Gene lists read by software from the paper's tables and supplementary files (Rummagene). Names were converted to human gene symbols, whatever the organism studied; row order is not kept.

Column: Table_2.docx-0-Supplementary_Table_2_Sixteen_immune-related_proteins_Mean_per_sample_with_positive_results_Fold_change_and_P_value; DataSheet_1.docx-0-Supplementary_File_1_Product_information_for_ELISA_kits_used_in_this_study
Caption: and S100A6 were present at elevated levels in the stool of CRC patients ( **Supplementary Table 2**)  Click here for additional data file
Genes (14): GPI LTF CYBB MMP9 CAT SERPINA3 RBP4 SERPIND1 A2M PGLYRP1 APOD ORM1 C3 S100A6
